Paper: PMC3921136 (part 2 of 4)
Source: Rummagene, which extracts columns of genes from supplementary tables. Genes are given as human symbols even where the study used another organism, and not in the table's order.

Column: CIN-13-2014-021-s001.pdf-53-CYB5R2
Genes (69): CYSLTR1 CYP2R1 CYP1A1 CYP4F8 CYP7A1 CYP27B1 CYP2J2 CYP3A5 CYB5R3 CYP26C1 CYCS CYP26A1 CYP4F11 ZFTRAF1 CYP2C18 CYP4Z1 CYP21A2 CYBB CYP46A1 CYP1B1 CYP11B2 CYP2F1 CYP2A13 CYP2A6 CYP2D6 CYBRD1 CYP2C9 CYP24A1 CYFIP1 CYP4F12 CYP2B6 CYP11B1 CYP11A1 CYP17A1 CYP20A1 CYLC2 CYP27A1 CYP1A2 CYFIP2 CYP7B1 CYSLTR2 CYP4A11 CYP3A4 CYP2E1 CYC1 CYTH1 CYGB CYB561A3 CYP3A7 CYP3A43 CYP2D7 CYP2S1 CYP26B1 CYP51A1 CYB5R4 CYP2W1 CYP4F22 CYP19A1 CCN1 CYP4F3 CYP8B1 CYP4V2 CYLD CYP2U1 CYP2C8 CYBA CYP4B1 CYP27C1 CYP4F2

Column: CIN-13-2014-021-s001.pdf-54-CYTH1
Genes (71): DCD DARS2 CYTH3 CYTH4 DCPS DAGLA DACT1 DACT3 DAB1 DCP1B DAZL DAOA DCK DAXX DAZAP1 DBF4B TKFC CYYR1 SPECC1 DBP CYTL1 DCLK3 DCBLD1 DAPP1 DCBLD2 DAPK3 DCLK1 DAZ2 DAB2 DCDC2 DCST1 DBNDD1 DCAKD DCP2 DAAM1 CYTIP NSG1 DAB2IP DBF4 ECI1 DAO DCLK2 DBR1 DACH1 DCHS2 DCHS1 DCC DBNL DAGLB DAP3 DCP1A DBN1 DCN DAZAP2 DAND5 DARS1 DCLRE1C DAPL1 DAPK1 DCLRE1A ACKR1 DAP DALRD3 DBT DAG1 DBH CYTH2 DBI DCLRE1B DAPK2 DBNDD2

Column: CIN-13-2014-021-s001.pdf-55-DCST2
Genes (72): DECR1 DDC DEAF1 DDX31 DDOST DDX28 DDX50 DDO DDX4 DCUN1D1 DDX60L DDI1 DDN DDX25 DDX51 DDT DDIT4L DDX17 DDX60 DDAH2 DCTN4 DDIT4 DDX23 DCTD DCUN1D2 DCTPP1 DDHD2 DCTN2 DDX27 DDHD1 DCTN3 DDX11 DECR2 DDX43 DDB1 DDX54 DDX49 DCX DDX19B DDX5 DDX52 DDX3X DDR2 DCUN1D3 DDIT3 DCTN6 DDR1 DDX56 DDA1 DDX46 DDRGK1 DCXR DDX20 DCT DDX47 DDB2 DDX41 DDX55 DDX24 RIGI DDX3Y DDX10 DDX6 DCUN1D5 DDX19A DDX39A DDI2 DCTN5 DDX18 DCTN1 DDX1 DDAH1

Column: CIN-13-2014-021-s001.pdf-56-DEDD
Genes (68): DEF6 DENND2A DGCR2 DEK DEDD2 DGKB DEFB132 DENND5B DEFB127 DGKH DENR DEFB118 WHRN DGKI DERA DEFB1 DEFB123 DENND1A DEPDC5 DENND4B DGKG DGKE DFFB DEFA6 DGAT2 DEF8 DEPTOR DENND1B DENND1C DEFB119 DERL3 DEGS2 EXO5 DEFA3 ESS2 DGKA GSDME DEPDC7 DGCR6L DGKQ DGAT1 DGCR6 DEXI DENND4C DEPDC1 DENND2C DERL2 DERL1 DEFB106B DFFA DHCR24 DEPDC1B DGCR8 DEFB104B DEFB103A DHCR7 DES DGKZ DEFA5 DEFB105B DEFB126 DGUOK DGKD DET1 DENND2D DENND5A DEFB125 DEFA4

Column: CIN-13-2014-021-s001.pdf-57-DHDDS
Genes (59): DHRS12 DHDH DIO3 DISC1 DHX34 DHRSX PAMR1 DHPS DHRS3 SLC49A4 DHH DKC1 DHRS9 DHX35 DHX30 DIMT1 DIP2A DHRS11 DIRAS1 DHX37 DHX33 DHRS7 DIS3L2 DHRS4 DIAPH3 DIABLO DHX32 DISP2 DIRAS3 DHRS1 DHFR DHODH DHX15 DICER1 DHRS13 DHX9 DIO2 DHX40 DHTKD1 DIS3L PARM1 DHRS2 DHRS7C DHX29 DHX16 DIAPH1 DIP2B DHX57 DIS3 DHX58 DHX8 DIRAS2 DHX36 DHRS7B DHX38 DIDO1 DHFR2 DIAPH2 DISP1

Column: CIN-13-2014-021-s001.pdf-58-DKFZP586I1420
Genes (62): DMP1 DNAH17 DMRTC2 DMRT2 DMGDH DLL1 DLX6 DMD DMBX1 DLGAP5 DLGAP2 DNAJA1 DNAI2 DMRTB1 DMBT1 DLX3 DNAH1 DLX2 DMRT3 DLX1 DLL3 DNAJA4 DNAH9 DLL4 DNAI1 DLX4 DMXL1 DLK1 DLGAP3 DLG3 DLGAP1 DLG2 DMC1 DLG5 DLK2 DNAJA2 DLST DMXL2 DNAH7 DMKN DLD DNAJB1 DKK1 DNAH5 DMRT1 DKK3 DMWD DLEC1 DNAH11 DLG4 DNAJB11 DMAP1 DLC1 DKK2 DKKL1 DLX5 DNAJA3 DLGAP4 DMPK DLAT DNAH8 DLG1

Column: CIN-13-2014-021-s001.pdf-59-DNAJB12
Genes (68): DNMT3L DNAJC27 DNM1 DNASE1L3 DNPEP DNAJC17 DNAJB4 DNMT3A DOC2B DNM1L DOCK5 DNAJC10 DOCK9 DNALI1 DNM3 DNAL4 DNASE1L1 DNMT1 DNAJB7 DNAJB2 DNAJC3 DOC2A DNTT DNAL1 DNER DNAJC18 DNAJC5G DNHD1 DOCK6 DOCK10 DNASE2B DNAJC12 DNMT3B DNAJB8 DNAJC9 DNAJC1 DNM2 DNAH12 DNAJC5B DNAJC11 DNAJB6 DNASE1 DNTTIP1 DNAJC19 DNAJC15 DNAJC4 DOCK4 DNAJC28 DNAJC13 DNAJC14 DNAJB13 DNTTIP2 DNAJC24 DOCK1 DNASE1L2 DNAJC8 DNAJB9 DOCK11 DNAJC7 DNAJC21 DNAJC6 DNAJC2 DNAJB5 DNLZ DNASE2 DNAJC5 DNAJB14 DNAJC22

Column: CIN-13-2014-021-s001.pdf-60-DOHH
Genes (63): DPP8 DPH2 DPP4 DQX1 DPP10 DPH3 DSC3 DOP1B DPY19L3 DPYS DSC1 DPYSL3 DPM2 DPT DRD2 DPPA4 DPF1 DRG2 DPYD DPF2 DPYSL5 DRD5 DPP6 DOLPP1 DRG1 DPP9 DXO VPS26C DONSON DOK4 DSCC1 DPY19L2 DOLK DRGX DSCAML1 DPEP3 DPEP2 MUCL3 DPYSL2 DPEP1 DPP7 DPP3 DOK6 DRD4 DRP2 DR1 DRD3 DPM1 DOT1L DOK2 DOK1 DPPA2 DSCAM DPYSL4 RIPPLY3 DSC2 DPH5 DOK3 DOK5 DRAP1 DRAM1 DPY30 DRD1

Column: CIN-13-2014-021-s001.pdf-61-DSE
Genes (68): DTX1 DVL1 DYNC1LI1 DYNC1I2 DUSP21 DYNC1H1 DTX4 DSG4 DST DTWD2 DUX3 DTD1 DYNC1LI2 DTNBP1 DUSP28 DYDC1 DUSP19 DUSP14 DTNB DUSP22 DUSP6 DTWD1 DYNLL2 DYDC2 DUSP23 DUSP1 DUSP8 DTYMK DUSP5 DUX1 DUSP3 DSTN DUS2 DUSP2 DTNA DUSP4 DSG1 DUSP18 DYNC2H1 DSPP DYNLRB1 CTDNEP1 DSP DUOX1 DTX2 DUSP9 DYNLL1 DUS4L DUOX2 DUX4 DYNC2LI1 DTX3 DTX3L DVL2 DUS1L DYM DUSP11 DYNC1I1 DUS3L DUOXA2 DUSP7 DSTYK DSG3 DUSP12 DTL DVL3 DSEL DUSP15

Column: CIN-13-2014-021-s001.pdf-62-DYNLRB2
Genes (68): EBF1 EAPP EBAG9 ECHDC2 EDNRA DYNLT3 EDC4 EDEM3 EAF1 ECHS1 EEA1 ECSCR DZIP1 DZIP1L EDA EEF1G EDEM2 ECEL1 EBNA1BP2 EDN2 ECH1 DYRK1A DZIP3 EDNRB ECD ECHDC1 ECSIT EBP EEF1A2 E2F5 DYRK4 DYNLT1 EAF2 ECE2 EED EDF1 EDC3 E2F7 EDN3 EBF4 DYRK3 DNAAF4 EEF1D E4F1 ECE1 ECM2 EDA2R EARS2 DYSF VOPP1 EBI3 EEF2K EBPL ECHDC3 DYRK2 EDARADD E2F3 DYRK1B EDN1 EDIL3 ECT2 EDEM1 EEF1B2 EBF2 E2F4 EEFSEC EEF1E1 EEF2

Column: CIN-13-2014-021-s001.pdf-63-EEPD1
Genes (72): EID3 EFHD1 EFNA1 EFHC2 EIF2B2 DRC8 EID2 EFNB1 AGO4 EGFLAM EGR2 EIF1 EIF2B3 EFHB EIF2B1 EIF2AK3 EFS EFNA5 EFNB3 EFNA3 EIF2AK1 EHBP1 EIF2S2 EGLN2 EFEMP1 EHD3 EFNA2 EFHC1 AGO1 EGR3 EFR3A EGR1 EFEMP2 EIF2S1 EFHD2 EIF2B5 EIF1AY EGFL6 EIF1AD AGO2 EHD2 MICU2 CRACR2A EFTUD2 EHHADH EHMT2 EFNA4 EIF1AX EGF EHBP1L1 EFCAB3 AGO3 CLXN EHMT1 EIF2A EGR4 EHD1 EIF2AK2 EIF2B4 EGLN1 EID1 EIF2AK4 EI24 EIF1B EFNB2 EFCAB6 EGLN3 EHF EGFR EGFL7 EID2B EHD4

Column: CIN-13-2014-021-s001.pdf-64-EIF2S3
Genes (70): ELMOD3 ELMO3 ELFN1 EIF3H EIF3J EIF6 EIF3M EIF3A ELAC2 ELAC1 ELFN2 ELK4 ELAVL4 ELAVL2 CELA1 ELK1 EIF4E2 EIF3K ELSPBP1 ELAVL1 CELA3A ELOVL5 EIF3D ELP2 ELOVL3 ELL ELK3 ELL2 EIF4B EIF4H ELAVL3 EIF3I EIF3C EIF3L EIF5A2 EIF5 ELL3 EIF4A3 EIF3F ELMO1 ELF2 ELMOD2 ELP3 EIF4ENIF1 EIF4EBP2 ELOVL4 EIF4A1 EIF4EBP1 EIF3E ELP4 EIF5B ELF4 EIF4E ELANE EIF4G2 EIF3G ELMO2 ELOF1 EIF5A EIF4G3 EIF3B EIF4A2 ELOVL2 ELOVL6 ELF3 ELOVL1 EIF4E3 EIF4G1 CELA2A ELN

Column: CIN-13-2014-021-s001.pdf-65-ELTD1
Genes (68): ENTPD8 EN1 ENTPD2 EPB41 EP400 ENSA ENPP1 EMILIN1 ENDOG ENTPD1 EMP1 ENDOD1 EMB ENC1 ENO1 EPB41L5 EML4 ENTPD4 ENPP6 ENPP4 EMX2 EMX1 EPB41L4B EMCN ENTPD3 ENPP5 ENAM ENY2 ADGRE1 EMG1 COL26A1 EML2 ENTPD7 EOMES ENO2 ENPP7 EN2 ENTHD1 EML3 EP300 ENOX2 ENOX1 EMP3 ADGRE3 EMP2 ENPP2 EMILIN3 EME1 EMILIN2 ENO3 ADGRE2 EML1 EPB41L1 ENPEP EPB42 EPAS1 EPB41L2 EMID1 ENOSF1 ENAH ENOPH1 ENPP3 EPB41L3 ENTPD5 EPB41L4A ENTPD6 ENG EMD

Column: CIN-13-2014-021-s001.pdf-66-EPB49
Genes (67): EREG EPS15 ERH ERBB4 EPS8L1 ERF EPHA3 ERCC8 EPHA10 EPHX2 ERBIN ERAP1 ERCC3 ERC1 ERMN ERBB2 EPGN EPHA2 ERLIN2 EPOR EPHA8 EPHA7 EPN1 EPN2 EPRS1 EPHA1 EPX ERAL1 EPHA4 EPM2A ERCC4 ERMAP EPS8L2 EPHX1 EPHB3 EPHB2 AHSP ERCC6L EPCAM EPHB1 EPS8 EPM2AIP1 EPC1 EPPK1 EPYC EPHA5 EPDR1 ERI1 ERCC6 EPS15L1 EPN3 ERGIC3 ERCC2 EPHB4 ERLIN1 ERG EPS8L3 ERCC1 EPHB6 ERCC5 ERGIC2 ERI2 ERAP2 EPSTI1 EPO ERBB3 EPHA6

Column: CIN-13-2014-021-s001.pdf-67-ERMP1
Genes (72): EXOC2 EXOSC3 EVC EVX1 ESAM MECOM EVC2 EXOSC10 ETV6 ESF1 EVI2B EXOC8 ESRRB ETV5 ERO1B EWSR1 EXOSC4 EXOC4 EXOSC9 EXD1 ERO1A EXOSC6 ESM1 EVI5L EXOSC5 ESPN ETF1 ETNK2 ESR1 EXOC6 ETV4 EXOC1 ETFDH ESD EVI2A EXOC5 ERRFI1 ETFA ERP27 EVI5 ERVW-1 EXOG EVPL EXOC3L2 ETHE1 ETV7 ETNK1 EVL ESRRG ESR2 EXOSC1 EXOC3L1 ETFB EXOSC7 EXD2 EXT2 ERN1 ERP29 ETS1 ESX1 ERN2 EXOSC8 EXPH5 EXOC7 ETV3 ETAA1 ESPL1 EXO1 EXT1 EXOC3 ETV1 ETV2

Column: CIN-13-2014-021-s001.pdf-68-EXTL1
Genes (71): FABP2 FABP7 FAHD2A F8A1 F8 F13B ABHD17C RAMAC F3 F7 FABP5 F11R FAM110A PHETA1 F2R FADS6 F2 F2RL3 EEIG1 FCMR FAH EZR F11 VCF2 OTULIN FAIM2 FAM110B FAM114A1 FADD FAM107B EZH1 FADS2 FAAH2 F5 FAHD2B TCAF2 EYA3 FAM107A FAF2 VCF1 OTULINL FAF1 FAAH F10 UBALD1 EXTL2 F13A1 F2RL2 F2RL1 EYA2 ABHD17A ABHD17B EYA4 PCED1A FABP3 F9 FABP1 PCED1B FADS1 EXTL3 FABP6 EYA1 FADS3 FAHD1 FAM111A FAIM EZH2 TCAF1 FABP9 FA2H FAM114A2

Column: CIN-13-2014-021-s001.pdf-69-FAM117A
Genes (69): ZC2HC1A HYCC1 FAM120B EEF1AKMT3 MVB12A ANTKMT ARB2A NIBAN2 AMER1 FAM156A AMER3 MZT2B FAM120C TIMCC FAM133B NIBAN1 SIRAL2 RETREG3 FAM133A FAM161B FAM162A FAM181A FAM135B FAM177A1 EMC9 TVP23B EVA1A EDDM3A SLF2 FAM174B SIRAL1 PABIR3 FAM135A FAM13B RTL8C SMIM11 FAM13A FAM131B SAXO1 FAM120A AMER2 ABRAXAS1 FAM171B METTL21A FAM187B FAM174A FHIP2B RETREG1 DESI2 FAM162B RTL8A ATPSCKMT FAM124B FAM178B FAM131A FAM167B EDDM3B FAM124A HYCC2 PABIR2 NIBAN3 PABIR1 NALF2 FAM171A1 TOGARAM1 FAM151A RETREG2 EVA1B FHIP1B

Column: CIN-13-2014-021-s001.pdf-70-FAM19A1
Genes (76): FAM50A CALHM6 TAFA5 COX20 FAM43A ESYT1 MINDY1 RIPOR3 FAM81B BRINP3 NXPE4 TENT5B SUPT20H FAM3D GARIN4 SACK1D CALHM5 BOD1L2 SUPT20HL2 FAM50B TMEM255A TAFA2 GAREM1 RMDN3 FAM3C PIEZO2 SINHCAF BOD1L1 SACK1A FAM47B SHLD2 GARIN1B FAM78A SACK1F FAM3A TENT5D FAM81A HAUS6 MTFR1L TLCD3B RIPOR1 DENND10 TMEM255B FAM24B RIPOR2 CCNQ FAM53B CYRIB TENT5C TENT5A GARIN5B TLCD3A FAM32A RMDN1 NXPE3 MTFR2 DIPK1B FAM53C FAM20C FAM3B ESYT2 SACK1C SACK1E BRINP2 MIGA2 FAM20A CYRIA PIMREG PIEZO1 GARIN3 FAM20B FAM76A RMDN2 CALHM4 SACK1G FAM76B

Column: CIN-13-2014-021-s001.pdf-71-FAM84A
Genes (72): EEF2KMT FAM90A1 FANK1 FANCE FASTKD1 KDM2B FBXL3 FBLIM1 FBXO11 FAT2 FARP1 FBXL13 FBL FBXL6 FBXL5 FBRS FARSB FANCF FBXL16 FASN KDM2A FBN1 FBN2 FBLN2 FAT1 FBXL8 FASLG FBXL15 FATE1 FANCB FARS2 FBP1 FANCA FAM91A1 FASTKD3 FBXL4 FBXL20 FASTK FBLN7 FAM9C FBXL18 FARP2 FANCL FBLN5 FASTKD5 FAT4 TSLIG3C FASTKD2 FAR2 FBXL12 FAM9A FANCC FBN3 FAS FBXL14 CIBAR1 LRATD2 FBP2 FAT3 FANCD2 FAM8A1 FBLN1 FBXL2 FBXL7 CIAO2A FAM89B FAU FANCG FAM86B1 FAP FARSA CIAO2B

Column: CIN-13-2014-021-s001.pdf-72-FBXO11
Genes (70): FBXO3 FBXO16 FDX2 FEM1A FBXO8 FDX1 FCHSD1 FCER1G FBH1 FBXW9 FBXO39 FBXW11 FDFT1 FBXW4 FCGR1A FDPS FCHSD2 FCRL2 FCGR2A FCGR2B FBXO34 FCGR3A FBXO2 FBXO9 FBXO25 FBXO36 FCRL5 FEM1B FCAR FBXO17 FBXW5 FBXO30 FCGRT FBXO44 FBXO5 FBXO32 FBXO4 FBXO31 FBXO6 FCN1 FBXO24 FCRLB FBXO42 FCRL4 FBXW7 FBXO15 FCRL3 FBXO45 FCER1A FCN2 FDXR FEN1 FCGBP FCRLA FER FBXO21 FCER2 FBXO28 FCRL1 FBXO27 FBXO38 FBXW8 FCN3 FEM1C FBXW10 FBXO46 FECH FBXO22 FCF1 FBXW2

Column: CIN-13-2014-021-s001.pdf-73-FER1L4
Genes (73): FGFBP1 FEZ1 FGD3 FGF23 FETUB FGG FIBCD1 FGF10 FGD2 FFAR3 FGFR1OP2 FGFBP2 FGL1 FHL1 CEP43 FIBIN FIBP FES FERMT1 FGF9 FGF16 FERMT2 FGF21 FGF4 FGFR4 FGF22 FHOD1 FGF11 FGF6 FHL2 FGA FFAR2 FGF8 FGFRL1 FEZF2 FIGLA FGF3 FGF2 FGF12 FGFR1 FEZF1 FERD3L FEV FHOD3 FGF13 FGF19 FHL5 FFAR1 FGF1 FGD1 FGFR3 FGF14 FHIT FGF7 FGL2 VEGFD FGF17 FGB FGF5 FEZ2 FIGN FERMT3 FGF18 FGFR2 FGFBP3 FH FIG4 FGD4 FICD FGD6 FHL3 FGD5 FGR

Column: CIN-13-2014-021-s001.pdf-76-FNDC3B
Genes (66): FRMPD2 FOS FRAT2 FRRS1 FRMD4B FNTB FOXP2 FOXD3 FOXO3 FNDC5 FRMD8 FOXN2 FNTA FOLR1 FRMD4A FNDC8 FOLR2 FRAT1 FOXF2 FOXO4 FRMPD1 FOLR3 FOSL1 FOXD4L1 FOXD1 FPGS FOXRED2 FOXE1 FOXG1 FOXJ3 FNDC4 IZUMO1R FOXH1 FOXJ1 FOSL2 FRMD6 FOXC1 FPR2 FOXL1 FOXO1 FNIP1 FOXD2 FRG1 FOXN3 FOXE3 FOXB1 FOXC2 FPGT FRAS1 FOXK2 FRK FRMPD4 FOLH1 FPR3 FOXRED1 FRMD5 FREM1 FOXJ2 FOXA2 FRMD1 FOSB FOXS1 FPR1 FOXQ1 FOXI1 NCS1

Column: CIN-13-2014-021-s001.pdf-77-FRS2
Genes (71): FTSJ3 FXR1 MRM2 FSCN2 TIMM10B FYB1 FZD4 FUT5 FXN FYN FZD2 FZD1 FZD7 FYTTD1 FZD5 FST FSD1L FURIN FYCO1 FTO FTSJ1 FUNDC1 FRS2 FSCB FUT1 FUS FZD6 FSCN1 FXYD3 POFUT4 FTL FRZB FSD2 CMTR1 FZD3 FCSK FSIP1 FSD1 FXYD7 FSHB FSHR FUNDC2 FUT6 FUT4 FUT2 FUCA1 FSTL3 FUT3 FSTL4 FZD10 FXYD6 FUZ FUT8 FTCD FXR2 CMTR2 FSTL5 FXYD2 FSCN3 SRSF10 FSTL1 POFUT3 FXYD4 FRY FTHL17 FUT7 FUBP1 FUT9 FXYD5 FTMT FRS3

Column: CIN-13-2014-021-s001.pdf-78-FZD8
Genes (64): GABRA2 GALK1 G6PC2 G6PC1 GALNT12 GAK GABRD GAD1 GABRA5 GABRQ GABRE GAD2 GABBR2 GABRR3 GALE GABRG3 GAGE4 GABARAP GALNS GAB3 GABPB2 G3BP1 GALC FZD8 GAB1 GABRB1 GAB2 GABPA GABRG2 GABRG1 GALNT1 GABRA3 GAL3ST1 G0S2 GABRR2 GAL3ST3 GALNT10 G6PD CHST15 FZR1 GADL1 GABRB2 GAA GADD45B GABARAPL1 GADD45A GADD45GIP1 FZD9 GAL GABRR1 GAL3ST2 G3BP2 GABRA6 GABARAPL2 GADD45G GABPB1 GABRP GALK2 GAL3ST4 GABRA1 GALNT11 G6PC3 GABBR1 GABRB3

Column: CIN-13-2014-021-s001.pdf-79-GALNT12
Genes (69): GALNT4 GBA1 GALNT15 GBP6 GALNT6 GARNL3 GBP4 GAS6 NIPSNAP2 GALT GALNT13 GALNT9 GBF1 GCA GAS2L3 GATAD1 GBP1 GCDH GATM GBP2 GAPDHS GCSAM GAS2L2 DRC4 GAS2 RALGAPA1 GALR3 GCC1 GATA4 MLST8 GALNT18 GBA2 GAS7 GATA1 GBP3 GAP43 GBA3 GALNTL5 GAST GALNT7 GALNT2 GALNT16 GALP GATAD2A GATC GBGT1 GCAT GBP7 GAMT GAR1 GAN GALNT14 GC GAS2L1 GBP5 GATA5 GAPT GCC2 GANAB GART GALR1 GATAD2B GATA6 GALR2 GBX2 GAS1 GAPDH GBE1 GATA2

Column: CIN-13-2014-021-s001.pdf-80-GCG
Genes (72): GDI2 MOGS GCSH GFRA4 GDF2 GDPD1 GDA GGCX GFPT1 GCKR GFM2 GCNT4 GGA1 GCLM GGNBP2 GDF11 GDF5 GCNT3 GEMIN4 GCK GCH1 GDPD5 GDF1 GFI1 GDE1 GDF6 GGH GDF3 GDNF GCLC GDPD2 GDAP2 GCHFR GEMIN7 GCM2 GFM1 GDF10 GGPS1 ARHGEF25 GDAP1 GFPT2 GCNT2 GFI1B GEM GEMIN6 GCGR GDF9 GGTA1 GEMIN5 GFRA1 GFER GFRA3 GCNT7 GDAP1L1 GFOD1 GEMIN8 GCOM1 GDI1 GGA2 GGT6 GFOD2 GFRA2 GGT1 GGT5 GGT7 GCNT1 GGN GFAP GGCT GGA3 GDF15 GCM1

Column: CIN-13-2014-021-s001.pdf-81-GGTLC1
Genes (71): GIMAP6 GIP GJC3 GJA3 GJC1 GJB3 GJA1 GIMAP7 GIMAP5 GHSR GLB1L2 GHITM GIPR GLCE GIN1 GJA5 GIPC2 GLIPR1 GLA GK2 GLB1L GLCCI1 GJC2 GHRL GIMAP2 GJD2 GIT1 GJB5 GIPC1 GHDC GINS1 GLI2 GINS2 GLE1 GKAP1 GIPC3 GJA4 GJB4 GJA9 GINS3 GJD4 GH1 GJB6 GKN1 GHR GHRH GIMAP8 GJA8 GIGYF1 GJA10 GHRHR GJD3 GJB2 GLI3 GH2 GJB7 GLDC SLX1A GK GLI1 GIMAP4 GK5 GINS4 GIT2 GLI4 GIMAP1 GJB1 GIGYF2 GKN2 GLB1 GLG1

Column: CIN-13-2014-021-s001.pdf-82-GLIPR1
Genes (68): GLIPR1L2 GNAI1 GNA15 GLIS1 GMPPB GNAI2 GMNN GLIS2 GNAO1 GMPR GNA12 GNAT1 GLRX3 GLS2 GNAZ GML GNA14 GLUL GLYATL1 GMEB1 GMPPA GMPR2 GLRB GLP2R GLUD1 GLT1D1 GLRX5 GLT6D1 GMEB2 GMFG GNAI3 GMFB GLO1 GLIPR1L1 GLT8D2 NOP53 BICRA GLRA3 GMCL1 GLYCTK GMDS GNAS GMPS COLGALT1 GLS GNA11 GLRA1 GLP1R GNAQ GLYATL2 GLTP GLRA2 GNB1 GM2A GLMN GLRX2 COLGALT2 GLYAT GLIS3 GLT8D1 GLIPR2 GMIP GNAL GLUD2 GNA13 GLOD4 GLRX CPTP

Column: CIN-13-2014-021-s001.pdf-83-GNB1L
Genes (62): GOLGA2 GNB3 GNG8 GP1BA GNPDA2 GPA33 GP2 GNPDA1 GNRH1 GNG5 GNLY GOLGA7 GPAM GOLGA5 GOT1 GNPAT GNS GP6 GNRH2 GNMT GNGT1 GOLM1 GNL3L GNG10 GNL2 GNG12 GOPC GOLGA6A GORASP2 GNB4 GOLGA4 SYBU GNRHR GOLPH3 GNL3 GOLGB1 GNG7 GNL1 GNGT2 GPAA1 GOLT1B GOT1L1 GOSR2 GNPTAB GOLGA8A GOT2 RACK1 GNB2 GON4L GNG3 GOLIM4 GOSR1 GNG13 GOLPH3L GNPTG GNE GNG11 GOLGA1 GOLGA3 GOLT1A GNG2 GNG4

Column: CIN-13-2014-021-s001.pdf-84-GPATCH1
Genes (70): GPM6A ADGRD1 GPBAR1 GPC1 ADGRF4 GPBP1L1 GPATCH4 ADGRA2 GPR157 GPATCH3 ADGRF5 HCAR3 GPR155 ADGRF1 GPM6B GPR156 GPC3 GPN3 GPHB5 GPN1 GPNMB GPR152 GPR132 ADGRG5 GPR141 ADGRG7 GPHN GPR137B GPR137C GPR162 GPATCH8 GPN2 GPC4 GPR101 GPI GPR108 GPR137 GPR107 ADGRG6 GPR160 GPHA2 ADGRA1 GPER1 GPR12 ADGRG4 CMKLR2 GPIHBP1 ADGRA3 GPD1L GPR151 GPC2 GPR135 GPD1 GPATCH2 HCAR2 GPR146 GPD2 GPC5 GPKOW GPR143 GPR15 GPBP1 GPLD1 GPC6 ADGRF3 FFAR4 GPR161 GPR139 GPR153 GPR119

Column: CIN-13-2014-021-s001.pdf-85-GPR17
Genes (66): GPRIN2 GPR87 GPR50 PTGDR2 SLC52A2 GPR4 GPR85 GPR6 GPR176 GPRC5B GPR68 ADGRG1 GPR35 GPR37 GPRASP2 GPR26 GPR31 GPR55 GPR20 GPR3 GPR78 GPR21 GPR19 ADGRG2 GPR63 GPR171 GPR180 GPR82 GPRC5C TPRA1 GPS2 GPR62 WLS GPR39 ADGRV1 GPSM3 GPR34 SLC52A1 GPR183 ADGRG3 GPRC5A C5AR2 GPRC6A GPRC5D GPSM2 GPR61 GPR83 GPR27 GPR18 GPR52 GPT GPR22 ACKR5 GPR84 GPS1 GPR173 GPR88 HCAR1 GPR25 GPR65 GPSM1 GPR37L1 GPR75 TECR GPR45 GPRASP1

Column: CIN-13-2014-021-s001.pdf-86-GPT2
Genes (64): GRIK5 GRHL1 GRM4 GRM5 TAMALIN GRAP2 GRM6 GRB14 GRAMD1C GRIA3 GRIP2 GRHPR GRK7 GRM3 GRHL3 GRB10 GRIPAP1 GRID2 GRB2 GRIN2A GRAMD1A GRIN2B GRIN2C ARHGAP35 GRAMD1B GRPEL2 GRIN3B GRB7 GRP GREM2 GPX7 GRK1 GPX4 GRHL2 GREM1 GRINA GPX2 GRPEL1 GRIA4 GRM8 GRIA2 GRIN3A GPX1 GPX3 GRK5 GRIN1 GRID1 GRK4 GRIN2D GRIA1 GRIK4 GPX8 GPX5 GRM1 GRK6 GRAMD4 GRAP GRAMD2B GRIK2 GRN GREB1 GRIK3 GRIK1 GRM7

Column: CIN-13-2014-021-s001.pdf-87-GRPEL2
Genes (69): GSTA4 MTG2 GTF2H4 GTF2B GSTM5 GSTM3 GTF2H3 FAM110D GSTT2 GSTM4 GRSF1 GSTA5 GRPR GTPBP6 GSTO1 GSS GSDMC GTPBP4 GSN GTF2A1 GSTA3 GTF2E2 GSR GTF3C6 GTPBP1 GRTP1 GSG1L GSTA1 GTSF1 GSDMD GSC2 GSK3A GTF3C3 GSTM1 GTF2IRD2 GSTP1 GTF2F1 GSTK1 GTF2IRD1 GSTM2 GTPBP3 GTF3C5 GRWD1 GSG1 GSDMB GTSE1 GSK3B GSDMA GSTCD GTF2F2 GSTT4 GTPBP8 GSX2 GSTZ1 GTF2H2C_2 GTF2E1 GTSF1L GSTA2 GTF3C2 HASPIN GTF2A2 GSTT1 QTMAN GSPT2 GSC GTPBP10 GTF3C4 GSPT1 GSTO2

Column: CIN-13-2014-021-s001.pdf-88-GUCA1A
Genes (67): GUCY1A1 HARBI1 HAAO GZF1 GZMA GYS2 HAND2 HABP2 GUCY2C GYPB HAL HARS2 GYG2 HADHB GUCY2D GUCA2A GYPA GZMB HADHA HAP1 GUCA1B GZMK HAGHL LARGE2 GYG1 GZMM HAPLN1 HAO2 H2AZ2 HAMP GUCA1C H2AZ1 H6PD GUK1 HAO1 HARS1 GYPE H1-10 GUCA2B GUF1 HABP4 HAGH HAPLN4 H1-0 HACE1 GULP1 GUSB HACL1 H1-8 HADH HAND1 H2AX H2AB1 GUCY2F MACROH2A1 HAPLN2 GUCY1A2 HAS1 GUCY1B1 GYPC HAPLN3 H2AJ GZMH H3-3A GYS1 MACROH2A2 HAS2

Column: CIN-13-2014-021-s001.pdf-89-HAS3
Genes (60): HBEGF HAVCR2 HDAC3 HBQ1 HDAC8 HCN4 HCRTR1 HAVCR1 HDHD3 HBZ HDAC2 HCFC1 HCN1 HDC HCLS1 HECA HBS1L HCST HEATR1 HAT1 HAX1 HDAC1 HDHD2 HBG1 HDDC3 HDGF HDAC11 HDDC2 HBA2 HCN3 HCFC1R1 HEATR3 HCN2 HBP1 HEBP2 HDGFL1 HCCS HBB HEATR6 HDGFL3 HDX HBE1 HCK HBM HEBP1 HCFC2 LAMTOR5 HCRT PUDP HBD HDLBP HDAC9 HDAC4 HDAC5 HDAC7 HBA1 HCRTR2 HDAC6 HECTD1 DNAAF5

Column: CIN-13-2014-021-s001.pdf-90-HECTD2
Genes (65): HEMGN HIRIP3 HEY2 HIF3A HERC1 HILPDA HEPH HERPUD2 HEXIM1 HGF HIP1 HIGD1B HHAT HHIP HEG1 HHEX HELQ HES6 HECW2 HIGD2A HEXD HIC1 HIPK1 HERC4 HIRA HGSNAT HAUS8 HIBADH HEXIM2 SLC71A2 HELB HERPUD1 HEY1 HERC5 HEXB HES7 HELLS HEYL HESX1 HGD HERC3 HECTD3 HINT3 HIBCH HHATL HHLA2 HIGD1A HINT1 HIPK2 HES4 HEMK1 HGFAC HHIPL2 HGS HERC6 HHLA1 HELZ HIPK3 HEXA HERC2 SLC71A1 HINT2 HFE HES1 HIF1AN

Column: CIN-13-2014-021-s001.pdf-91-HISPPD1
Genes (63): H2AC4 H2AC13 H1-2 H2AC14 H2AC11 H2BC9 H4C13 HIVEP2 H2AC16 H4C2 H2BC15 H2BC14 HLA-A H2AC7 H1-4 H3C10 HK3 H3C12 H4C12 HJURP H4C8 H2AC6 H4C9 H2AC25 H1-1 H3-4 H2BC1 H1-5 H2BC13 HK1 H1-6 H2AC12 H2BC17 H4C11 H2BC26 H3C6 H2AC20 H2AC19 H2BC3 HKDC1 H4C1 H2BC21 H4C7 H3C7 H3C1 H2BC12 PPIP5K1 HIVEP1 H3C8 H4C3 H2AC8 H4C15 H3C2 H1-3 H2BC5 H2AC15 H3C4 HK2 H4C16 H2BC11 H2AC21 HIVEP3 H4C6

Column: CIN-13-2014-021-s001.pdf-92-HLA-B
Genes (61): HMGB2 HLX HMGCS1 ARHGAP45 HNF1A NSG2 HLCS HLA-E HLA-DMB HLA-DPB1 HMX1 HNRNPA2B1 HMOX2 HMBOX1 HLA-C HMGB3 HMMR HMCN1 HMGB1 HMOX1 HLA-G HLA-B HMG20B HLA-F HMGB4 HMBS HLTF HNF4G HMGCL HLA-DRA HLF HLA-DRB1 HNMT HLA-DQA2 HLA-DOA HMGN1 HNRNPC HMHB1 HMGA1 HM13 HMCN2 HNF1B HMGXB4 HLA-DRB3 HNRNPAB HNF4A HMGN3 HLA-DOB HLA-DQB2 HMGA2 HLA-DQA1 HMGN4 HNRNPA1L2 HNRNPA3 HLA-DQB1 HLA-DMA HLA-DRB5 HLA-DRB4 HMGCR JPT1 HNRNPA0

Column: CIN-13-2014-021-s001.pdf-93-HNRNPD
Genes (72): HOXC10 HNRNPUL1 HNRNPF HOMER3 HOXD3 HPRT1 HOXA10 HOXA9 HOMER2 HPS1 HPR HPS3 HNRNPU HPCAL4 HOXB7 HOXB1 HPCA HOXA3 HOOK3 HOXA4 HOXA5 HOXA13 PLAAT1 HOMEZ HPD HPS4 HP HOXB5 HOXC4 HOXC8 HRAS HOMER1 HPSE2 HR HPX HOXD1 HOOK1 HPDL HPSE HNRNPDL HOXA7 HP1BP3 HNRNPH3 HPCAL1 HOOK2 HPS6 HOXD10 HNRNPL HORMAD1 HNRNPH1 HOXA11 HOPX HOXB3 HPS5 HOXC9 HNRNPR HOXB4 HOXC12 HNRNPH2 HNRNPLL HOXB8 HOXC13 HOXD12 HOXC5 HOXC11 HPGD HNRNPK HORMAD2 HOXD13 HPN HOXD11 HOXA1

Column: CIN-13-2014-021-s001.pdf-94-HRASLS2
Genes (70): HSPA14 HSF4 HSD17B8 HSPA6 HSDL1 HSD17B7 HSPA1L HSPA1A HSPB8 HSPB6 HSD17B12 HSPB9 HSPA4L HSD17B13 HRC HSD3B2 HS2ST1 HSP90B1 HSPB1 HRH3 HSD17B6 HSP90AA1 HRK HRH1 HSD17B3 HSPB7 HS3ST4 HSPA12B HSPA13 HSPA9 HSD11B1L HSFX1 HRG HSBP1 HSD17B11 HSD3B1 HS6ST2 HS1BP3 IFT25 HSD17B14 HS3ST3B1 HSP90AB1 HSD17B1 HSH2D HSPA8 HSPB3 HSPA2 HSD3B7 HRH4 HSD17B10 HSD11B1 HRCT1 HRH2 HSD11B2 HS6ST3 RIDA PLAAT5 HS3ST1 HSPB2 HS3ST3A1 HSD17B2 HSCB HS3ST5 HSDL2 HSF2BP HSPBAP1 HSPA5 HS6ST1 HSD17B4 HSF2

Column: CIN-13-2014-021-s001.pdf-95-HSPBP1
Genes (65): HTR3A HTR1B HTN3 HYOU1 HSPE1 HUWE1 HTR2B IBSP HVCN1 IARS2 ID3 HTR3B ICOSLG HUS1B ICAM4 HYDIN HSPH1 HYPK HTT HYAL3 HTR2C MRPL58 CILK1 HTRA2 IDE HTR3C HTR5A HSPG2 HYLS1 HTR6 HTRA4 ICAM3 HTR2A ICMT LGALSL HYAL4 ID1 HTR4 HTR1F TRMT112 HSPD1 ICOS HYAL2 HTRA3 IBTK ICA1L ID2 ID4 HUNK IAH1 HTR1A IAPP ICAM2 HTATIP2 HYAL1 HYI IARS1 ICAM5 HUS1 HTRA1 HTR7 ICA1 HTR1D HTR1E ICAM1

Column: CIN-13-2014-021-s001.pdf-96-IDH1
Genes (70): IFT122 IFNW1 IDO1 IFNGR2 IDI2 IER2 IDO2 IFNA4 IFT20 IFT74 IFI27L1 IFI35 IFRD1 IFIH1 IFIT3 IFT140 IFNA5 IDH3G IFNA8 TOR1AIP2 IFNA16 IDS IFT57 IFNAR1 IFIT1B IFIT1 IFITM3 LMNTD1 IGF1R IDH3B IFI44 IFI27L2 IFI44L IFNK IFNG IFITM5 IFI27 IFRD2 IER3 IFNE IFNA1 IFFO1 IFNA6 IFI6 IGBP1 IDUA IER3IP1 IFIT2 IFNA21 IFITM2 IFNAR2 IER5 IGF2BP1 IFT88 IDH2 IFNA17 IFNGR1 IFITM1 IFNA10 IFI16 IGDCC3 IFNB1 IFNA2 IGF1 IFT52 IGF2 IFT81 IGDCC4 IFI30 IFIT5

Column: CIN-13-2014-021-s001.pdf-97-IGF2BP1
Genes (64): IL17RB IGFBP3 IGLON5 IGFBP7 CD101 IL12B IGL IKBKG IGF2BP3 IL12RB2 IGFBPL1 IGF2R IGFN1 IKZF1 IL17RA IKZF5 IKBIP JCHAIN IL17D IGFBP6 IGFALS IKZF2 IGFBP1 IL10RB IKZF3 IL15RA IL12RB1 IL10 IKZF4 IGSF6 IL17B IL17F IKBKE IL11RA IL11 IL13RA1 IL16 IGSF8 IKBKB IGFL2 IGFBP4 IL17RC IL13 IGSF10 ELP1 IGLL1 IGHMBP2 IL17C IL15 IHH IL13RA2 IGFL1 IGSF1 IL10RA IL17RD IGSF9 IGFBP5 IGF2BP2 IGSF3 IGSF21 IL12A IK IGFBP2 IL17A

Column: CIN-13-2014-021-s001.pdf-98-IL17RE
Genes (68): IL23R IL1RAP IL21 CXCR2 IL23A IL2RB IL1RAPL1 IL22 IL4R IFNLR1 IL18 IL4I1 IL1A IL24 IL6R IL19 IL22RA2 ILKAP IL27RA IL4 IL31RA IL20RB ILF2 IL36B IL33 IL36R IFNL1 IL9R CXCL8 IL26 IL3RA IL1R2 IL5 IL3 IFNL2 IL18R1 ILK IL22RA1 IL7R IL6ST IL5RA IL36G HACL2 IL18RAP IMMP1L IL27 IL37 IL2RA ILF3 IL7 IL32 IL38 IL1RN IL2 IL25 IL2RG IL36RN IL1R1 IL20RA IFNL3 IL9 IL20 IL6 IL36A IL34 ILDR1 IL21R IL18BP

Column: CIN-13-2014-021-s001.pdf-99-IMMP2L
Genes (68): IMPDH1 INA INSM1 INHA INHBA INTS5 INTS4 IMPA2 INPP5E INTS12 IMPG1 INPP5K INSIG1 INTS2 IP6K1 INCENP INTS8 ING3 ING4 INTS1 INPP5A INSL3 INMT INPP4A INPP5F INTS3 IMPDH2 ING1 IMPG2 INSL5 INSL4 INTS9 INHBE INHBC IMP3 IMP4 INSIG2 IMPA1 INTS10 ING5 PATJ IPO4 BPNT2 INSR INO80 INTS7 INVS INPP5B INSRR IPO11 INPP5J INPP5D INPP1 IPO13 INO80E INO80B ING2 INF2 INS INPP4B IMPACT INO80D INPPL1 IMMT IPO5 IP6K3 IPMK INTS6

Column: CIN-13-2014-021-s001.pdf-100-IPO7
Genes (71): ISL2 IPO9 IQCK IRF2BP1 IQGAP1 KLHL27 IQCB1 ISCU IRF4 IRAK1 IRAK4 IQSEC1 IRF5 ISLR2 IQCF1 IRF7 DRC11 DCAF6 IRS4 ITGA1 IRF2 ISCA1 DRC10 IRS2 IRF3 ITGA2 ISY1 ITGA3 ITGA10 ISYNA1 IRX2 ITGA11 ISLR ISG20L2 IRX4 DRC9 IRGQ IRAK2 ISOC2 ITGA2B IRAK3 IRF8 ISG20 ITFG1 IPO8 IQCH IQCC FAM234A IRGC IREB2 IRF2BP2 ISCA2 IQSEC3 IQCF5 IQUB IRX1 ITFG2 IRX5 IQCE IPPK IQGAP3 IRS1 IRF6 IRF1 IPO7 ITCH ISOC1 IQGAP2 IRF9 IRX3 ISG15

Column: CIN-13-2014-021-s001.pdf-101-ITGA4
Genes (66): ITPR2 ITGB3 ITPRIP ITGA9 ITGA6 ITGA5 JAK2 ITLN1 ITGB2 ITGAL IVL ITGBL1 IVD IVNS1ABP ITGB7 JAKMIP1 JAM3 ITGB3BP ITGAV ITPKA ITGB1BP1 JAK3 ITGAE JAZF1 ITPR1 JAG2 IWS1 ITM2A JAM2 ITLN2 ITGB8 JAG1 ITGA7 ITGB1 JAK1 ITGB1BP2 ITSN2 ITGAX ITPR3 ITK ITPK1 NMRK2 KDM5D ITIH1 ITGB6 JDP2 JAGN1 ITIH3 ITPA ITSN1 ITIH2 ITGA8 ITM2B KDM5C KDM3A KDM5B ITPKB ITM2C ITGB5 ITIH5 ITIH4 ITGAD ITPKC JAKMIP2 JARID2 ITGAM

Column: CIN-13-2014-021-s001.pdf-102-JMJD1B
Genes (68): JOSD2 KBTBD6 KAT5 KARS1 JOSD1 KLHL40 KCMF1 JPH1 KCNA3 KATNAL1 ANOS1 KCNA1 KAT2B KALRN JMJD7 KCNB2 JUP KDM4A KATNA1 KDM4B JUN KCND1 JUNB KATNB1 KANK3 KCNA10 JMJD8 KCNA4 KBTBD8 JUND JMJD4 JPH2 KDM4D KANK1 KAT2A JMJD6 KBTBD7 KCNC4 KCNAB3 JRK KCNAB1 KCNAB2 KANK2 JTB KCNC1 KBTBD11 KAZALD1 KBTBD2 KCNA6 KCND2 JMY AJUBA KCNC3 JPH3 AIMP2 KDM8 KDM4C JRKL KLHL41 KBTBD4 KCNA5 KCND3 KCNC2 JMJD7-PLA2G4B KCNA2 KBTBD3 KCNB1 KCNA7

Column: CIN-13-2014-021-s001.pdf-103-KCNE1
Genes (63): KCNJ2 KCNJ3 KCNQ2 KCNJ10 KCNG3 KCNK2 KCNK12 KCNIP2 KCNMB3 KCNMA1 KCNH5 KCNK17 KCNE5 KCNIP1 KCNJ13 KCNG1 KCNQ1 KCNJ11 KCNG4 KCNN4 KCNH4 KCNJ9 KCNE3 KCNJ1 KCNF1 KCNQ3 KCNJ15 KCNK5 KCNJ5 KCNMB1 KCNK9 KCNK1 KCNQ5 KCNH6 KCNIP3 KCNK18 KCNJ8 KCNN2 KCNH3 KCNH2 KCNK7 KCNK10 KCNH1 KCNH7 KCNMB2 KCNK15 KCNIP4 KCNK13 KCNK16 KCNJ4 KCNJ16 KCNN3 KCNK6 KCNK3 KCNH8 KCNE2 KCNN1 KCNMB4 KCNJ6 KCNJ12 KCNJ14 KCNQ4 KCNE4

Column: CIN-13-2014-021-s001.pdf-104-KCNS1
Genes (67): KCTD6 KEL PRORP KCTD5 KDR SUSD6 KCNV1 RRP8 PCLAF KCNS2 KHSRP GSE1 GARRE1 CEP104 TECPR2 AP5Z1 KCNT2 BLTP2 KIAA0513 KIAA0040 KIAA0586 KCTD13 KCTD19 TTI1 KCTD8 KERA POGLUT3 PUM3 PPP1R26 MARF1 KIAA0319L CTIF KCTD9 KCTD17 KDELR1 KCTD21 KCTD20 KDELR2 C2CD5 KDELR3 EMC1 KCTD10 KCTD12 KCTD15 AREL1 TMEM94 KCTD3 CEP170B KHDRBS1 KHDRBS2 KEAP1 KHNYN KCTD4 KCTD1 KIAA0408 KCNT1 ECPAS KDSR EFCAB14 KHDRBS3 DELE1 WASHC5 SZT2 POGLUT2 KCTD7 KCTD14 KHK

Column: CIN-13-2014-021-s001.pdf-105-KIAA0652
Genes (65): NYNRIN KIF12 METTL13 CCSER2 KIF13B SHTN1 BRD10 KIFBP UFL1 CCDC191 KIF22 KIF21A KANSL1 KIF25 KIF26B KIAA1549 CCAR2 VIRMA KIDINS220 CEP162 ATOSA KIF27 IQCN ELAPOR2 KANSL3 CCDC183 TESPA1 KIAA0753 PALD1 RELCH KIF21B G2E3 KIF16B GREB1L KIF1A KIF20A KIF20B TRAPPC8 ATOSB KIAA2013 KIF19 CIPC MSANTD4 CIP2A KIF18A BLTP1 CEP44 KIF1C KIF14 RIC1 MAP10 KIF23 ATG14 FOCAD GPALPP1 KIF13A KIF1B SLC60A2 TMEM131L KHDC4 ELAPOR1 KIF15 PLIN4 KIF11 KIF24

Column: CIN-13-2014-021-s001.pdf-106-KIF2A
Genes (71): KIR2DS2 KLHL13 KIR2DL5A KLC2 KIFAP3 KISS1R KIR3DL2 KLHDC7B KIR2DS1 KIR2DL2 KLF12 KLF2 KLHL2 KIRREL1 KIR3DL1 KIFC2 KIR2DS4 KIF2C KIR3DL3 KLHL11 KLF14 KLHL42 KITLG KLHDC2 KIF5C KLHL12 KLF15 KIT KIF3B KLHDC7A KLF1 KLHDC4 KLHDC1 KLHL1 KIFC1 KLHDC9 KLF7 KIR2DL4 KLHL21 KLF6 KIF3C KIR2DL3 KLC3 KLHL20 KIF5B KLF4 KIRREL2 KIFC3 KLHL10 KL KLF16 KIF4A KIF5A KLHDC8A KIRREL3 KIF3A KLHDC3 KLF10 KLHDC8B KIF9 KLF3 KLF13 KIF6 KIF2B KLB KLF11 KIR2DS3 KLHL18 KLC1 KISS1 KLC4

Column: CIN-13-2014-021-s001.pdf-107-KLHL21
Genes (70): KLRC3 KLHL4 KNDC1 KLHL8 KLK4 KPNA2 KRCC1 KLK8 KLHL26 KLK6 KLK15 KPNA5 KLHL24 KRT14 KPNA6 KLK9 KLKB1 KLHL29 KPNB1 KLK5 KRIT1 KLK10 KLRD1 KPTN KLRG2 KLK2 KLRC4 KLK11 KPNA3 KLK13 KLHL35 KRR1 KNG1 KMO KPNA1 KLRC1 KLRB1 KLRC2 KLK3 KRI1 KLRF1 KLHL30 KLHL28 KLHL34 KLHL23 PRSS54 KLHL5 KLHL9 KRT13 KNTC1 KLK7 KRT10 KLK14 KLRG1 KLHL3 PPP1R21 KLHL22 KRAS KLHL6 KRT12 KREMEN2 KREMEN1 KLK12 KLHL7 KLHL32 KLHL25 KPNA4 KLHL36 KRT1 KLK1

Column: CIN-13-2014-021-s001.pdf-108-KRT15
Genes (73): KRT71 KTI12 KTN1 KRT76 KRT31 KRTAP3-1 KRT7 KRT19 POGLUT1 KRTAP4-7 KRT86 KRTAP19-1 KRT78 KRT73 KRT37 KRTAP9-2 KRT5 KRT82 KRTAP1-3 KRT4 KRT81 KSR2 KRTAP3-3 KRT74 KRTAP4-11 KRTAP5-9 KRTAP9-3 KRTAP3-2 KRT32 KRT72 KRTAP1-1 KRT24 KRT34 KRTAP9-4 KY KRT27 KRT6A KRT20 KRT6B KRT35 KRTAP4-4 KRT16 KRT17 KRT3 KRT36 KRTAP9-9 KRT85 KRTAP11-1 KRTAP4-2 KRT33A KSR1 KRTAP4-5 KRTDAP KRTAP4-1 KRTAP8-1 KRT38 KRT8 KRT222 KRTAP4-12 KRT25 KRTAP9-8 KRT33B KRTAP5-8 KRT2 KRT23 KRT6C KRTCAP2 KRTAP17-1 KRTAP2-4 KRT75 KRT18 KRTAP1-5 KRT9

Column: CIN-13-2014-021-s001.pdf-109-KYNU
Genes (69): LCA5L LAMA1 LBP LAYN LARP1B LARP6 LCAT L1TD1 LCE1C LANCL2 LATS1 LAT2 LASP1 CERS3 LAG3 L3MBTL1 LARS2 LAD1 LACTB2 LARP4 LATS2 L3MBTL2 LBR LARP4B LAMC3 LAPTM4B LCE1A LARGE1 LARP7 LBX1 LAPTM5 LAP3 L2HGDH LAMC2 LAMA4 LCE1D LBH LARS1 L1CAM LAMC1 LAMB1 LAMB2 LAGE3 LAMA2 LAIR1 LAX1 LACTB LALBA LAT LAMP1 LAMB3 AFG1L LAPTM4A LAIR2 LAMP2 CERS5 LAS1L LANCL1 LAMA5 LAMP3 CERS2 LCE1B LCE1F CERS4 LCE2A LCE1E LBX2 LAMA3 LARP1

Column: CIN-13-2014-021-s001.pdf-110-LCE2B
Genes (71): LCE2C LENG1 LGALS3 LDLRAP1 RTL6 LEAP2 LCE3B LETM2 P3H2 LEMD3 LEPROT LGALS8 LDLR LDB2 LCMT2 LENG8 LFNG LCE2D P3H1 LCLAT1 LCK LEPR CNMD LCE3A LEFTY2 LGALS14 LDOC1 LCN9 LEO1 LEP LDB3 LGALS4 LCT LCP1 LDHAL6A P3H3 LCE3D LETMD1 LEPROTL1 LCMT1 LGALS12 LGALS7B LCE3E LCN2 LCTL LCN1 LCN6 LGALS3BP LCP2 LGALS9 LETM1 LELP1 LDHC LCE5A LGALS13 LDHB LEFTY1 LDHA LDHD LCE3C LDB1 LEF1 LECT2 LGALS9C LDHAL6B LGALS1 LDLRAD3 LGALS2 LCE4A LCN12 LENEP

Column: CIN-13-2014-021-s001.pdf-111-LGI1
Genes (74): LHX4 LILRA3 LLGL1 LIG1 LHFPL1 LHFPL6 LHX6 LILRB3 LINGO1 LIPT1 LIME1 LIX1 LILRA2 LIMCH1 LILRA4 LIX1L LLGL2 LIMK1 LGTN LHPP LHX9 LIMS3 LIN28A LIAS LIN54 LGR4 LIPG LHCGR LHFPL2 LGMN LGR5 LIN7C LIMS2 LIN7A LIPC LHX5 LINS1 LITAF LIPA LGR6 LIG3 LIG4 LILRA1 LIPH LIF LIPF LHX1 LIPN LGI3 LIPE LIFR LINGO2 NEURL3 LLPH LIN9 LGI2 LIMD1 LHB LILRB5 LIMS1 LHX3 LGSN LIN7B LIPI LIMD2 LILRB2 LGI4 LIMK2 LIMA1 LHX2 LIPK LILRB1 LILRA5 LILRB4

Column: CIN-13-2014-021-s001.pdf-114-LPAR1
Genes (69): LRP11 LPXN LRRC3 PIDD1 LPAR5 LRAT LPAR2 LRP10 LRRC1 LPP LRRC15 LRP6 PLPPR2 LRRC23 LRP4 LPCAT2 LRFN3 LRRC14 LRRC10 LRP5 IRAG2 LRFN5 LPAR4 LRIT1 ADGRL1 LRP8 LRGUK LRP12 LPAR1 LRPAP1 LRP1B LRCH3 ADGRL3 LPGAT1 LRFN2 LRPPRC NRROS LRCH2 LRBA ADGRL2 LRIG2 LPIN1 LRP2 LRP2BP LPO LRIG3 LRRC19 LRP1 LPCAT4 LRRC28 LRP3 LRRC32 LRRC17 LRIG1 PLPPR4 LRFN1 LPAR3 LRRC20 LRRC31 LRRC2 LRG1 LPCAT1 LRCH1 CARMIL1 LPIN2 LRRC25 LRFN4 LPCAT3 LRRC18

Column: CIN-13-2014-021-s001.pdf-115-LRRC34
Genes (69): LSM14B LSG1 LRSAM1 LSM1 LTB LRRFIP2 LRRC8B LRRK2 LRRIQ1 LRRC4C LSM11 LRRN3 LRRC61 LRRC49 LRRTM4 LSM12 LSS LRRC45 LRRC36 LRRK1 LSAMP LRRC59 LRRC8A LRRN2 LRRC8E LST1 LSR LRRC41 LRRN4CL LRRC3B LRRC40 LRRC8D LRRC8C LSM2 DNAAF11 LSM8 LRRC7 LRRTM1 LSP1 DNAAF1 LRRC57 LRRN4 LRRC55 DRC3 LRRC47 LRRC38 LRRC37B LRRC4 PLIN5 LSM3 LRRC43 LTA LRRTM3 LSM10 LRRCC1 LSM4 LTA4H LRRC46 LRRC42 LSM5 LSM7 LRTM1 NAA38 LRRC39 LRTOMT LSM14A LRRFIP1 LRRIQ3 LSM6

Column: CIN-13-2014-021-s001.pdf-116-LTB4R
Genes (72): LXN LYPD6B LY6K LTBR LTBP4 LY6G6C LVRN LTF LY6E LTBP1 MAD2L2 LZTS1 LYNX1 MACF1 LYSMD4 LYPLA1 LTB4R2 LY9 MAB21L1 MADD LYG1 LY86 LYRM4 PLIN3 LZTFL1 LZTR1 LYZL1 LYST LYPD2 LTBP3 LZTS2 MAD2L1BP LYL1 LUC7L2 LY6G5B MACROD1 LY96 LYAR LYPD4 LY6D LTK LYPD1 LYPLA2 LUM LUC7L LYN MAB21L2 LYG2 LUZP4 LYVE1 LYPD3 LUZP1 LYSMD2 LTC4S LYRM1 MAD1L1 M6PR LYZL4 LY6G5C LYZL6 LY6H LYZ LTBP2 LY6G6F MAD2L1 LYPLAL1 LYRM2 LTV1 LZIC LYPD5 LY75 LYPD6
